Paper: PMC12684262
Source: Rummagene, which extracts columns of genes from supplementary tables. Genes are given as human symbols even where the study used another organism, and not in the table's order.

Column: ijgm-18-7285.nxml-Table_1-Gene_name
Genes (5): CXCL8, GAPDH, LRRC19, PBLD, SULF1

Column: ijgm-18-7285.nxml-Table_2-ID
Genes (19): ABCG2, ADH1C, AKR1B10, ANPEP, AQP8, CA2, CD177, CHP2, CLCA1, CXCL8, DHRS9, HMGCS2, LRRC19, PADI2, PBLD, SELENBP1, SLC4A4, SULF1, ZG16
